Paper: PMC5819162
Gene lists read by software from the paper's tables and supplementary files (Rummagene). Names were converted to human gene symbols, whatever the organism studied; row order is not kept.

Column: 12864_2018_4533_MOESM10_ESM.xlsx-Lumina-A-Positive_genes
Caption: also identified as active specifically in these cells. In contrast, several micro RNAs, including mir-**10**  Table S7. Subtype gene signatures of active transcription states and active transcription flanking states. (XLSX 23 kb)
Genes (7): TRIM45, FAM227B, GNB5, DGKE, TBX10, ATIC, ROR2

Column: 12864_2018_4533_MOESM10_ESM.xlsx-Lumina-A-Negative_genes
Genes (14): FAM111A, TUT4, BHLHE22, YOD1, DEFB126, CTNND1, SSRP1, ZNF326, CLP1, FAM110A, CCN1, OR4D10, TLCD4-RWDD3, SDHAF3

Column: 12864_2018_4533_MOESM10_ESM.xlsx-Lumina-B-Positive_genes
Genes (74): CACNA2D2, MMAB, PRAC2, SPMAP1, ZBTB3, ZACN, FER1L5, PHOSPHO1, SUOX, PCGF2, RPL23, MIF4GD, RAB37, CAMK2B, KCNF1, FZD10, VPS37D, GRID2IP, WBP2, PSMB3, MLXIPL, SGCA, DHRS12, CRLF3, CHRD, SIGLEC16, RHBG, PIP4K2B, HOXB6, PPFIA3, ZNF154, ITIH6, CHST5, RAB36, IDUA, MAGEA8, HOXB1, MAGED2, SALL2, TUBB8, CD300LB, MLLT6, MYO18A, EPOP, HEY2, GNGT2, SOWAHA, PROCA1, FSTL4, FBRSL1, HOXB8, ANKRD30B, EXOC7, TBC1D17, SBK1, WASHC3, OR7D2, CISD3, CWC25, KIF9, LASP1NB, IRF8, PRAC1, ALDOC, AMBP, PKIA, SRCIN1, FLOT2, LASP1, HMGCS2, ABI3, FBXO47, CXCL14, PNLDC1

Column: 12864_2018_4533_MOESM10_ESM.xlsx-Lumina-B-Negative_genes
Genes (11): PLK4, PUM3, FASTKD1, PPIL3, TSTD2, PGBD4, WDR70, GPATCH3, GPN1, SLC4A1AP, CAD

Column: 12864_2018_4533_MOESM10_ESM.xlsx-HER2-Positive_genes
Genes (18): MRPL48, CSMD3, MED30, GNB2, TDRD1, DIO1, KPNA7, TRPA1, SAMD12, METTL27, KRTAP4-3, EIF4A3, TACC2, ZNF575, RDH10, CTNND1, EIF3H, CALN1

Column: 12864_2018_4533_MOESM10_ESM.xlsx-HER2-Negative_genes
Genes (61): HTRA1, SMIM20, PROS1, TMEM35B, ZFAT, ZNF519, ANKH, ABHD10, AGO2, DHFR2, RASSF8, SLURP1, ZNF517, C9orf50, NXPH3, ASIC4, BAHCC1, ZNF708, ZCCHC4, PGM2, CHDH, ZNF239, ZNF514, ARL13B, STIM2, PI4K2B, DNAJC13, PRDX2, INSYN2A, TP73, ZNF605, NSUN3, POGLUT1, IL17RB, CHRAC1, NFATC1, TRAPPC9, RELL1, SNX25, ANAPC4, CIBAR1, ADGRA3, ZNF85, IFT57, SEPSECS, ZNF516, OTULIN, CPQ, GPRASP2, DHX15, MARVELD1, KIF27, NPHP3, DZIP3, SDC2, PCOLCE2, ZNF66, IL27RA, ZNF429, CPLANE1, GEM

Column: 12864_2018_4533_MOESM10_ESM.xlsx-TNBC-Basal-Positive_genes
Genes (42): MASP1, MECOM, KLK10, RUVBL1, RDH8, SLC6A2, IQSEC3, ZFP42, TAS2R1, SAXO4, APOLD1, SLC22A25, PTPN20, SFRP1, GLYAT, SLC1A6, PLLP, GMCL2, DAND5, ZGLP1, CHI3L2, OR2A14, RGMA, POPDC2, PLA1A, CD80, ARL14, TM4SF18, TF, SLC9A9, TNS1, RGS22, LYNX1, NLRC5, CREB5, FRAS1, AADACL3, EEFSEC, BBS2, ADPRH, PI3, TGIF1

Column: 12864_2018_4533_MOESM10_ESM.xlsx-TNBC-Basal-Negative_genes
Genes (32): TYW1B, LPAR6, GFM2, EIF3A, DYNLRB2, CYP2R1, RBM25, SMN1, SMN2, SS18L1, POGZ, CCAR1, USP3, STX18, DDX50, DMTF1, GLIPR1, KRR1, TRAPPC8, EDA, DDX21, FBXO5, GTF2H2C, RB1, CROT, GATAD1, TMEM243, PSMA7, GULP1, HNRNPH3, UPK3B, RAC3

Column: 12864_2018_4533_MOESM10_ESM.xlsx-TNBC-ClaudinLow-Positive_genes
Genes (63): FAM161A, PROS1, SKP2, NAGS, MYRF, ZBTB8B, ABCC4, CXorf38, LYL1, PAICS, TMEM200B, HERC5, HYI, DENND2A, DPYSL2, SPANXA2, ITGB1BP1, ZNF132, TPK1, DYNC2I1, HOXD3, PCSK1, STK33, IL6, HIVEP3, SPANXC, TBXA2R, FLNC, MAOA, AIM2, KYAT1, AP1M1, TNIP1, GLOD4, LTK, TNFSF12, SAA1, CD40, CHERP, IL32, CAMK1, EYA4, CCDC169, PPAT, WDR1, GTF3C4, RFTN1, CCDC169-SOHLH2, LMO2, CYP4V2, TEC, GALNT13, MICU3, CHRFAM7A, TNFSF12-TNFSF13, NEK6, ASAP2, IL37, SLC43A1, HOXD4, GYPC, IRAK3, PNMA2

Column: 12864_2018_4533_MOESM10_ESM.xlsx-TNBC-ClaudinLow-Negative_genes
Genes (15): GATA3, IRX2, H3C4, PLXNB1, EPHB3, DSP, HOXC13, SULF2, RARG, ARHGEF35, PDXDC1, SLC44A1, CNKSR1, KIAA0040, KCTD15

Column: 12864_2018_4533_MOESM10_ESM.xlsx-Normal-like-Positive_genes
Genes (46): TENM4, SPTLC3, FKBP1B, PGAP4, SPARC, C4orf33, CYP27C1, DUOX1, FLRT2, SLC6A15, SPAG11B, TRPC3, LIMS3, BNC1, KCNJ15, PTCHD4, RGS14, MAP2, EVC2, BDH2, DKK2, LURAP1, HOXD13, CPS1, CALCOCO1, CD226, CYP26A1, LMBR1L, KIFAP3, SPATA18, TCF4, SNCA, SPOCK1, HOXA2, IRX1, BANF2, ANKRD63, NAP1L3, HOXA5, COL7A1, DUOXA1, KISS1R, TRIM22, KRT14, MMP2, LTBP2

Column: 12864_2018_4533_MOESM10_ESM.xlsx-Normal-like-Negative_genes
Genes (18): AMOT, TLE1, SLC16A10, RASGRP1, PRR20B, MAGEH1, KCNH2, USP51, EPB41L4B, DIP2C, SLC29A2, HUNK, ENPP4, ATP1A3, KIF21B, KCNQ1, FBLN2, CLDN3

Column: 12864_2018_4533_MOESM10_ESM.xlsx-TNBC-Positive_genes
Genes (9): SIRPD, NRROS, TMEM71, C3, KHDC1, F2RL3, GPR156, SHC3, CD83

Column: 12864_2018_4533_MOESM10_ESM.xlsx-TNBC-Negative_genes
Genes (23): DAZAP2, COX16, CDK13, ZNF597, SMARCC2, SYNJ2BP-COX16, SLC25A21, USP30, ATF7, HELZ, FAM161B, JMJD8, NAA60, CRIP2, CLK3, OS9, CTDSP2, SP1, PAX9, TBX3, IDH3A, SPOPL, TBK1

Column: 12864_2018_4533_MOESM10_ESM.xlsx-Luminal-Positive_genes
Genes (45): VMP1, PDZRN3, STRADA, PHB1, SKAP1, SRSF1, ZNF652, INTS2, GPRC5C, HMG20A, RECQL5, FAM234A, SNF8, DSCAML1, ULK3, CNNM1, SMG8, CDH7, STMN3, CPSF6, CDYL2, CBFA2T3, SS18L1, MTMR4, MAST4, GRB2, UNK, DORIP1, LHX4, PPM1E, ATP5MC1, PBLD, PTRH2, SAP30BP, TEX14, PRR15L, COIL, ERI2, THSD4, CD300LD, SLIT1, XPOT, MED13, ESR1, NFATC1

Column: 12864_2018_4533_MOESM10_ESM.xlsx-Luminal-Negative_genes
Genes (24): FXYD5, CDK6, C15orf62, RAD21L1, DDRGK1, STK35, MRPS26, SNRPB, ATRN, SIRPB2, C20orf96, EMP1, DEFB126, ACADM, TMEM230, CLP1, RBCK1, NOP56, MAFF, STAC, MECOM, SLC4A11, PPARA, ZCCHC3

Column: 12864_2018_4533_MOESM10_ESM.xlsx-Lumina_HER2-Positive_genes
Genes (22): PSMD12, NDUFB10, CRIP2, TMEM266, GPATCH2L, PIK3C2B, THOC6, TSEN54, SOX13, RAB40C, ZC3H14, TBC1D30, GPD1L, ARG2, RAB26, HCFC1R1, NOL11, CYB561, TACO1, SYNE4, PPP1R3D, ROGDI

Column: 12864_2018_4533_MOESM10_ESM.xlsx-Lumina_HER2-Negative_genes
Genes (33): CLDND1, CCDC80, EVA1A, SPRY2, LYL1, ATP10D, ZNF484, NFE2L2, COL4A1, ADCY7, AKR1B1, AKT3, ZNF354C, APLF, ATG4C, PLCXD2, AGPS, SP140L, GBP1, FSTL1, SP100, RIN3, ROBO3, UGGT2, LRRC8C, SLC9A6, SLFN12, SH3RF3, APOBEC3C, POGLUT2, NFIX, RECK, LHFPL6

Column: 12864_2018_4533_MOESM12_ESM.xlsx-Lumina-B-Positive_genes
Caption: Table S4, Additional file 10: Table S7, Additional file 11: Table S8, Additional file **12**  Table S9 Significant upstream regulators of subtype gene signatures of active transcription states and active transcription flanking states. (XLSX 16 kb)
Genes (9): MYCBP, RND3, WASL, FGF7, ESRP1, HOXB3, HCAR2, FGF21, SIN3B

Column: 12864_2018_4533_MOESM12_ESM.xlsx-HER2-Positive_genes
Genes (7): SENP8, SFRP1, TBL1XR1, PRMT6, CORO2A, TBL1X, RNF144B

Column: 12864_2018_4533_MOESM12_ESM.xlsx-TNBC-Basal-Positive_genes
Genes (7): PHOX2A, THAP1, RAMAC, CASP3, ZBTB49, PAWR, MYOC

Column: 12864_2018_4533_MOESM12_ESM.xlsx-TNBC-ClaudinLow-Positive_genes
Genes (8): CFLAR, IL18RAP, IL4R, PLAA, USP21, CCN5, AR, HCK

Column: 12864_2018_4533_MOESM12_ESM.xlsx-Normal-like-Positive_genes
Genes (9): IDH2, TGFB1, S100A14, FOSL1, SMAD2, SIGMAR1, RNF207, PRNP, ALCAM

Column: 12864_2018_4533_MOESM12_ESM.xlsx-TNBC-Positive_genes
Genes (9): ZBTB10, PAXIP1, OSCAR, PTGER3, CDK12, ULBP1, IL36G, CTSZ, KDM6A

Column: 12864_2018_4533_MOESM12_ESM.xlsx-Lumina_HER2-Positive_genes
Genes (8): KDM6A, CEBPA, PRMT1, CDH2, PAXIP1, UHRF2, MAPK1, XRCC1
